Paper: PMC7201246 (part 1 of 3)
Gene lists read by software from the paper's tables and supplementary files (Rummagene). Names were converted to human gene symbols, whatever the organism studied; row order is not kept.

Column: ADVS-7-1903410-s006.xlsx-工作表1-Supplemental_Table_S5
Caption: Supporting TableS5  Click here for additional data file
Genes (69): ERRFI1, AR, MYC, FOXL2, EGFR, FLT3, CDK4, DDR2, PTEN, FGFR3, GNAQ, ATM, MDM2, GNA11, ALK, FGFR1, CDK6, NRAS, BRCA2, MTOR, ROS1, MET, RET, GNAS, CDH1, KIT, VEGFA, BRAF, JAK2, SMO, RB1, BTK, IDH1, PDGFRB, CD274, NPM1, CDKN2A, MYCN, CHEK2, AKT1, CTNNB1, PTPN11, APC, CCND1, HRAS, PIK3CA, ARAF, JAK3, MPL, NF1, PDCD1LG2, ERBB2, RAF1, STK11, TP53, PALB2, CDK12, BRCA1, IDH2, CRKL, MYD88, PDGFRA, MAP2K2, TERT, ESR1, KRAS, FGFR2, EZH2, ABL1

Column: ADVS-7-1903410-s006.xlsx-工作表1-Unnamed_1
Caption: Supporting TableS5  Click here for additional data file
Genes (322): RAC1, PARP1, HRAS, CTCF, DDR1, MAP2K4, CBFB, RBM10, DDR2, DIS3, AURKB, FANCC, IRF4, SMAD2, TGFBR2, BTK, NSD2, MKNK1, ETV6, CTNNB1, EWSR1, EZR, ARID1A, FBXW7, ALK, EPHA3, MAP3K13, NSD3, IKBKE, FGFR3, CDK4, CCNE1, GNA11, CYP17A1, BRD4, CREBBP, BARD1, FGF23, TYRO3, RAD51B, SMARCB1, MSH3, TEK, CD74, VHL, BRIP1, SOX9, FOXL2, FGFR2, NKX2-1, JAK3, SF3B1, PPP2R2A, RAF1, STAG2, ID3, HDAC1, PDCD1, MERTK, CSF1R, PRKCI, PBRM1, SNCAIP, HSD3B1, ZNF217, APC, TIPARP, IRF2, ERG, NF2, FANCL, CD79B, RPTOR, FLT1, PDCD1LG2, FGF3, NTRK2, AKT1, KDM5C, CDK8, FGFR1, PAX5, TSC1, U2AF1, RAD52, XRCC2, ERCC4, IKZF1, CDK12, CUL3, ASXL1, ATM, PTEN, ERRFI1, CDH1, MRE11, PIK3CB, PIK3C2G, NFE2L2, PMS2, GNAQ, GID4, ATRX, SLC34A2, AR, PRKAR1A, STK11, BCL6, BRAF, GABRA6, GSK3B, CCND3, ARAF, EED, MLH1, QKI, ERBB3, PARP2, FH, PIK3C2B, MCL1, AXL, ERBB4, SGK1, CHEK1, VEGFA, H3-3A, MET, AMER1, TSC2, PTPRO, MAP2K1, TNFRSF14, ABL1, AKT3, PRDM1, KIT, GNAS, LTK, CCND2, HNF1A, MAP2K2, TBX3, STAT3, FGF14, KMT2D, BCL2L2, MSH6, NTRK3, BCL2L1, BRCA1, POLD1, EP300, CDKN1A, MAF, PARP3, CALR, KDM5A, AKT2, SOCS1, BCORL1, FUBP1, CASP8, KEAP1, PIK3R1, PTPN11, MYC, IRS2, SOX2, SYK, WT1, PPP2R1A, NPM1, IDH2, IGF1R, CDKN2B, CRKL, MAPK1, SDHD, SDC4, BAP1, NOTCH3, NT5C2, NF1, FGF4, ROS1, MEF2B, CEBPA, DAXX, FANCG, P2RY8, MYCN, CHEK2, PIK3CA, PRKN, CUL4A, RAD51D, BRCA2, REL, RET, MED12, ERBB2, CDKN1B, PIM1, MITF, RAD54L, RB1, JAK1, TP53, CD274, GATA4, KDM6A, BCOR, NBN, CXCR4, BTG2, SDHB, RAD51, SDHA, FLCN, SDHC, RSPO2, KEL, MSH2, INPP4B, SMAD4, MEN1, MYD88, NRAS, RAD51C, FGFR4, EZH2, CTNNA1, TMPRSS2, SPOP, SUFU, PDK1, CDC73, RNF43, GATA6, RAD21, ARFRP1, AXIN1, RARA, EPHB1, MPL, ESR1, NOTCH2, JUN, FGF10, CIC, ETV4, PDGFRA, CBL, KMT2A, AURKA, MTOR, PTCH1, GATA3, CSF3R, CDK6, MTAP, ETV5, KLHL6, CARD11, LYN, GRM3, CCND1, DNMT3A, BCL2, KRAS, MYB, MDM4, TENT5C, NTRK1, IDH1, MST1R, PPARG, SRC, MUTYH, SMO, CD70, KDR, MAP3K1, EPHB4, TET2, BTG1, ALOX12B, NUTM1, DOT1L, HGF, RICTOR, CD79A, POLE, FAS, NFKBIA, MYCL, FGF6, FLT3, SMARCA4, SPEN, BCR, SETD2, TNFAIP3, ZNF703, PALB2, MDM2, JAK2, FANCA, EGFR, NOTCH1, PDGFRB, CD22, FGF19, ATR, CDKN2C, ACVR1B, GNA13, EMSY, CDKN2A, XPO1, FGF12

Column: ADVS-7-1903410-s006.xlsx-工作表1-Unnamed_2
Caption: Supporting TableS5  Click here for additional data file
Genes (73): MAP2K1, MET, NTRK1, AKT1, NFE2L2, ALK, GNAS, APC, KIT, PTEN, VHL, RHOA, CCND2, TP53, CTNNB1, CDK4, ARID1A, EGFR, EZH2, MYC, MTOR, NOTCH1, RB1, BRCA1, CDK6, STK11, PTPN11, FBXW7, BRAF, MLH1, HNF1A, MAP2K2, GATA3, SMAD4, GNA11, GNAQ, ESR1, FGFR3, MPL, JAK3, NRAS, ATM, HRAS, CCNE1, RET, RIT1, MAPK3, NPM1, PDGFRA, AR, CCND1, FGFR2, SMO, MAPK1, IDH2, TSC1, ROS1, ERBB2, IDH1, PIK3CA, NF1, BRCA2, FGFR1, DDR2, RAF1, NTRK3, JAK2, KRAS, RHEB, TERT, CDH1, CDKN2A, ARAF

Column: ADVS-7-1903410-s006.xlsx-工作表1-Unnamed_3
Caption: Supporting TableS5  Click here for additional data file
Genes (342): PRDM1, BRCA1, SMO, NCOR1, GSK3B, MAP2K2, IL10, PAX8, MAP3K1, CHEK2, FGFR3, CBFB, FANCC, H1-2, CDK12, FBXW7, GNA11, ERCC5, SMARCA4, EPCAM, PTPRS, POLE, RPS6KB2, JAK2, AKT1, NF2, ABL1, MDM2, KMT2A, PDGFRB, WT1, PIK3C2G, RPTOR, BAP1, RIT1, RAD52, APC, CREBBP, RAC1, FH, IGF2, RAD50, BRIP1, MYC, PDPK1, MITF, ETV6, ERCC3, MLH1, CCND3, NTRK1, ARID2, MDM4, CSF1R, LMO1, MRE11, TSC2, NKX2-1, FLT3, KDM5C, ASXL2, GATA2, PIM1, FGFR2, RAD51, INPP4A, FOXL2, SF3B1, IDH2, IRF4, AMER1, TBX3, PTCH1, RICTOR, IRS1, HGF, PMAIP1, GREM1, PAK5, FGF3, FGF19, RAD54L, NTRK2, AKT2, MAP2K1, KRAS, ERG, IKZF1, SOX17, DAXX, TMPRSS2, DNMT3A, ATR, BRCA2, PTPRD, NOTCH2, TENT5C, CRLF2, RAD51B, NOTCH3, SMAD2, RARA, ARID1A, AR, PNRC1, EGFR, MET, PBRM1, VTCN1, RUNX1, ERBB2, NOTCH1, JAK3, RHOA, ARAF, SRC, SOX2, MAPK1, SDHA, BCL2, MYCL, MPL, ERCC4, BTK, EWSR1, FOXA1, NF1, FGF4, TGFBR1, RAD51C, KDR, CD274, KDM5A, MAP2K4, DDR2, CDK4, PIK3R1, PIK3C3, RAD51D, E2F3, U2AF1, KIT, CTCF, REL, RPS6KA4, BLM, GNAQ, ERCC2, DICER1, PRKAR1A, PIK3CA, PHOX2B, CCND1, EP300, EED, HNF1A, ALOX12B, RB1, FANCA, CDKN2B, RECQL4, SOCS1, EPHA5, BCL2L1, PRKN, TNFAIP3, CDH1, XIAP, TP63, PIK3R2, ERBB3, CDC73, INSR, NFE2L2, RNF43, ATM, ICOSLG, ALK, CD79B, ROS1, PDCD1, DCUN1D1, SDHAF2, SMARCD1, VHL, MYCN, STK40, MUTYH, DOT1L, SMARCB1, CD276, AXL, MYD88, SDHD, PIK3CB, FLCN, NUTM1, IKBKE, FGFR4, H3-5, SDHC, XPO1, PAK1, DIS3, PIK3R3, TET2, CCNE1, CDK6, SMAD4, ESR1, ETV1, BCOR, GNAS, ARID5B, CHEK1, MEN1, B2M, PTEN, RASA1, PTPRT, SPOP, IRS2, ERBB4, KEAP1, TSC1, SETD2, EGFL7, PARP1, MEF2B, H3C2, CRKL, CDKN2A, MAX, CARD11, ATRX, CDKN1B, SUFU, NKX3-1, BRD4, RBM10, KLF4, FUBP1, PMS2, IGF1R, MDC1, SMAD3, PALB2, HRAS, AXIN1, EIF1AX, IGF1, TOP1, LATS2, TMEM127, EPHA3, CDKN2C, BCL6, FLT1, PPP2R1A, PIK3CD, PAX5, SHQ1, DNMT3B, PDGFRA, AURKB, PLK2, IDH1, CTNNB1, GRIN2A, FOXP1, FGFR1, TP53, EZH2, STK11, TET1, AKT3, MSH6, MAP3K13, GATA1, AURKA, MYOD1, JAK1, TSHR, SPEN, BBC3, MSH2, AXIN2, BCL2L11, CASP8, SOX9, ABRAXAS1, KDM6A, PMS1, MED12, SDHB, RET, BMPR1A, SH2D1A, CUL3, CDKN1A, KMT2C, NPM1, CCND2, CDK8, YES1, INPP4B, NRAS, SYK, MTOR, RYBP, GATA3, H2BC5, BRAF, NBN, TNFRSF14, NTRK3, CIC, TRAF7, NSD1, IL7R, SUZ12, DNMT1, BARD1, TGFBR2, FLT4, YAP1, STAG2, COP1, ASXL1, CTLA4, EPHB1, RAF1, FAT1, NOTCH4, IFNGR1, CBL, ARID1B, PTPN11, JUN, LATS1, MCL1, PIK3CG

Column: ADVS-7-1903410-s006.xlsx-工作表1-Unnamed_4
Caption: Supporting TableS5  Click here for additional data file
Genes (64): FGFR3, TSC2, CCND3, FLT3, KRAS, ALK, ROS1, VHL, FGFR1, PIK3R1, MAP2K1, MYC, NPM1, JAK2, CD274, ATM, RET, PALB2, RAF1, NRAS, BRCA1, MET, PDGFRA, BRAF, NTRK2, PIK3CB, CCND1, EGFR, PTCH1, AKT1, EZH2, RARA, TSC1, POLE, RNF43, BRCA2, AR, PIK3CA, NTRK3, CCND2, CDKN2A, BCR, HRAS, CDK4, FGFR2, IDH1, IDH2, MTOR, PDGFRB, ETV6, TP53, RB1, ESR1, CTNNB1, CDK6, ERBB2, KIT, TERT, GNAS, DNMT3A, PTEN, POLD1, MYCN, NTRK1

Column: ADVS-7-1903410-s004.xlsx-Sup2_Somatic_reportDetail-Gene_refGene
Caption: Supporting TableS3  Click here for additional data file
Genes (1801): PXK, MAP3K9, NOL9, FBN3, EIF5A, KPNA7, PPIP5K2, CUX2, MMP24, MPHOSPH8, ZNF714, KCNQ5, SAMD9, CELA1, BOLA1, PTRH2, DPP10, DNAH2, DERL2, TADA2B, CROCC2, ZKSCAN3, RAD51AP2, SCNN1A, SMARCA4, IRAG1, ATM, BTBD8, ZNF791, SRPX, ZNF599, KIF26B, PCDHGB2, VSTM2B, CDH24, MAMLD1, EEF1D, OLFM3, GATM, CLEC14A, PPFIA4, FMO3, NUBP1, SLC6A11, CD37, PTPRJ, PVR, SLC35A4, KRTAP10-12, SARM1, LYST, STXBP4, TBX15, RXRG, DCHS2, EPRS1, ZP1, PIK3AP1, NTS, KRT15, PRDM2, ANKRD17, ITM2B, ATP8B1, DDX5, CYP4X1, CES5A, NTSR1, ZNF804B, ZNF292, SRCAP, ADH1B, CHST2, JUN, IL1RAPL1, TEX15, SYT2, BPGM, RTN4R, ZNF777, STAB2, PRPH, ZNF682, MGAM, DARS2, TRIM28, HDAC4, CUBN, PROB1, OR11H6, SNTG1, DGKD, SHANK2, KATNA1, BMP4, RBM5, LIMCH1, ARHGAP39, CARD19, SIX4, GNAS, OR4K2, DCAF4L2, SPPL2C, SPTBN5, LRRK2, UBN2, SPEF2, ZNF318, SERPINE2, OR8D1, SHMT2, ZNF264, LDLR, ARFGEF3, IRS4, ADRB1, CNTNAP2, TARS3, SLC51B, ESX1, DBR1, ERRFI1, ZNF107, RAB44, MED12L, PAPSS1, ADGRE1, SLC66A2, PROX1, ZNF335, OR5P3, MYH7, DEPDC4, HLA-DRB5, NCAM1, ARHGAP9, AASDHPPT, DPM1, SLC25A14, DNMT3A, VWA7, ANK2, NLRP12, CPED1, RAB3GAP2, DMRT3, ITGA8, LAMA5, FOXA1, GJC2, BBS1, ACY3, KRT34, ZNF365, CELA2A, IPO8, DALRD3, TTLL7, ZNF574, AGTPBP1, RGS7BP, PPFIA2, OR51E1, CLCNKB, COQ6, VPS36, TLR7, KCTD12, RIN3, SIAE, TRIM46, SERPINA4, TSHZ2, TJP3, ACTR3, KAT14, TTN, SPZ1, EWSR1, NPC1L1, GABRA4, BOD1L1, BLTP2, LRFN5, SKOR1, UBASH3A, FOXRED2, ZNF691, CAPN12, PLEKHG3, SEMA5A, EGFL6, RALGAPA1, PCDH19, RPAP2, UROC1, RCC1, BHLHA9, MYH4, SLC38A1, ZCWPW1, GRIN2A, ROBO2, CRAMP1, TENM4, STXBP1, UBA7, MDM2, PIK3CA, TOP2B, MBLAC1, PPP1R3A, NTN1, LBP, DAB2IP, PTPRH, NEK8, OR8D4, LRRC52, RNF215, ZSCAN9, SRRM1, CACHD1, MYH14, TCTN2, FASTKD4, TMEM158, ITGB4, ARHGAP45, FBXO28, NECTIN1, NUMA1, HSPA12B, HID1, ARHGAP26, SDHA, KLRG1, NUMBL, SCN4A, TMEM63C, SERPINB6, PCDHA13, SCN3B, R3HDM1, TET1, SPAM1, CCDC138, PARD3B, DSCAML1, OSCAR, ADAMTS2, PCDHB12, KPNB1, USP34, OTUD5, ADCY1, PLEKHM3, FSCN2, DVL2, MYH8, OSBPL3, THADA, BCAM, CFAP91, CSMD1, FAM186B, LCT, CFAP69, RIPOR3, DMXL2, RBMS1, PLB1, NLRP9, ZFP64, TRIM2, IL31RA, ADAM23, PER3, VXN, ST6GALNAC2, NPSR1, SPTA1, FHL3, SLC16A11, ZFAND2B, PRKX, SIRPB1, SREBF1, KIF1A, NF1, DEPDC1B, SLC7A13, KCTD5, RANBP10, MAU2, UBE2E2, IL37, FBXO40, TGFB2, TOR1A, SLC22A12, UBE3C, DIAPH1, PPP1R13B, CRH, NUDT16, LRRC4, CITED1, ROBO4, NR2F1, PDZRN3, RNF125, AKAP9, STAT3, TLE4, SORT1, TDRD5, FLACC1, NBEAL1, TBC1D10A, NUP214, UGP2, CUL3, DMD, WDFY4, ASPH, CCDC106, MYH13, PLXNB2, RHOJ, ILF2, HEG1, MON2, ZRANB2, ZNF408, ADAMTS16, PPP1R26, ADCY8, ELF4, TMEM106B, DOCK7, GRIN2D, TEX47, OR1N2, MED1, SMIM24, DCDC1, SACK1H, GLIS1, NLRC5, STON2, FCGBP, MATN2, DSTYK, GOLM1, FAM149A, ZNF786, NUPR2, GALNT6, FOXL1, DMXL1, CPLANE1, TRPC4, INHBA, LRRC31, TBL1XR1, SLC9D1, ADAMTS3, DRAM1, FAM110A, ZSWIM2, CENPM, DNAH9, CACNA1E, FAM162B, OTOF, NRXN1, NTAN1, SPG11, MCCC1, MBD5, TAF4B, GARIN4, PROSER3, TRPA1, IARS1, SGO1, ADAMTS18, TMEM8B, ZNF257, S100A10, DSG3, PPT2, LAMB4, SLC18A3, NACAD, MYBPHL, RALGDS, PSMG4, SEC16B, OR2L5, GFY, KMT2C, SRGN, PTTG1, TM9SF3, ATF7IP, CCDC110, CHD7, TBPL2, ANKIB1, GAL3ST2, ANKRD31, TAF1L, BCAR1, NELL1, IKZF3, OR10R2, ALOX15B, MAF1, HSH2D, SCARA3, NRXN2, PLEKHM2, CCNE1, ULBP1, MUSK, ADAD2, ATF4, SLC24A3, MRPL51, TSC2, TAF5L, TIMP1, SNAP25, VIPR2, LRP1, SPMIP8, COPG1, SATL1, LAMC1, CWF19L2, OR10P1, DBX2, TOB1, KMT5C, USP35, LHFPL7, KLHL32, DEPDC5, SLC7A14, NPY5R, CNOT3, PGBDF, TAC1, IFT122, PPP4R3B, ZBTB9, ACACA, APOL3, NUDT3, MYBPC2, CACNA1B, MEN1, KLF3, SLC35A5, PTGER3, KPTN, RBM14-RBM4, CPS1, ZNF536, SYT13, NOD2, TXNDC2, TSEN34, DAG1, CST3, PLEC, CTBP1, POU4F2, ZNF746, ZFP42, MMP28, KLC2, PPWD1, KPNA2, PLA2G4C, BPIFB2, SHPK, NYNRIN, ETV1, EPHA4, MED15, KMT2D, CARD14, SORBS2, PTPN12, WASF1, ST6GAL2, PRKD2, CASP9, COLQ, ANKLE2, TTC29, CAPRIN2, ABCA13, ADRA2A, ADAMTS20, PHLDA1, TUT7, VAMP8, WDFY3, TMEM131, PRICKLE2, OR51T1, ZNF112, IQCK, RNF213, SUGCT, KAT6A, CDCP2, CCDC39, MASP1, SLC45A2, SNX21, RLF, MEGF6, GALNT17, FTHL17, PRDM13, ZNF844, PANK2, AGBL2, DNAH5, PAAF1, BRAF, GMIP, DLG1, PTCHD3, MACF1, LANCL2, KDM5C, CAMTA1, RHBDF2, FAM47C, LRRC32, ABCC11, RAB11FIP4, GJB1, FZD6, IRS2, MYH9, NEUROD1, TNXB, DCAF4L1, HOXD3, CDCA2, KIAA1549L, UGGT2, ARID3A, RMDN3, MYBPC3, SCN11A, LCTL, ESRRG, MCAM, OR5I1, TMEM18, PLPPR4, HHAT, ABHD16B, SLC1A2, ZNF713, ZFHX2, PCDHGA2, TMEM119, FSIP2, CEP70, PLCB4, MEX3C, MAGEL2, PFKFB2, FAM20B, DLGAP2, MAT1A, SALL3, DLG5, ADGRV1, INSIG1, OR5L1, SSUH2, FRRS1L, MON1B, KPRP, WNT3, GOLGB1, BAG4, TRAPPC2, PMEL, IGSF5, CNOT4, TOR1AIP2, NALF2, SPATA16, NCOA6, MLH1, CSDE1, MYO7A, ZNF70, NAMPT, UTP25, CCDC43, NUTM1, FST, RYR1, C14orf93, MMP16, ALX1, OR2T27, TRIM59, DCAF13, TRIP12, ZNF584, SPATC1L, PCDH17, SDK1, OR9G4, AMACR, PAX6, PRRT4, BLTP1, ZAP70, CYBB, ABI2, CNGB3, RCE1, ZNF615, VCAN, OR10A2, GTPBP3, BMP8A, FCHSD2, AMOT, TDRD6, IGSF11, KIF26A, TCFL5, HSPA4L, APOC3, RILPL1, MARVELD1, SEC22A, C16orf78, DBF4, KBTBD7, GPR149, ENPP7, ARL4C, FAAP100, ARHGEF17, EGFLAM, NFKBIB, ALPK2, ELFN1, TRAF3IP3, IGSF3, OLFML2A, SEL1L, POLD1, FGF12, EHMT1, BBS5, P3H3, TNFRSF11A, ZNF57, FAM151B, DIDO1, LAMP3, CTU1, TRIM56, LAPTM5, GPC1, EXPH5, TAAR8, NWD2, PHRF1, MAP2, ARMCX6, SCN1A, DNAH6, PIEZO2, ATP8B3, ZNF638, VPS13A, ARMCX4, ZNF142, HSPG2, PCOLCE, WDR7, SEC61A2, CNKSR1, NOTO, POU6F2, PRLR, CASS4, NTSR2, DMBT1, NXPE1, ZNF211, CD28, TRPC3, PNPLA5, MAP3K15, INSYN1, FMN1, CENPE, EEF1E1, PLAGL1, CDK13, SLCO6A1, PTX3, LGALS3BP, ZBTB18, CDC20, SLC6A18, SLC9A9, LOXHD1, POTEA, BCL11A, ITSN1, CFAP53, DUOX2, SIDT1, AP2A1, UTP20, STAT2, GABRG3, ASB11, ROR2, CCM2, ACP6, THSD1, AGRN, GLB1L, VWA5B2, SURF6, FOXJ3, CACNB2, DLG4, RUBCN, SIRPD, MROH2B, AHNAK, ZKSCAN2, PCNT, ATN1, SOWAHB, ICAM4, UBR4, KRT82, ITGA10, BTBD16, ALK, WDR90, HIPK4, TMPRSS11B, OGA, WDHD1, DNAH3, GFRA1, CUTA, E2F7, MRC2, SKOR2, KCNA5, CMBL, TMEFF1, SVEP1, NUP37, MTOR, RARB, PPL, CRB1, EYS, FNIP2, AKT1, FAM90A1, ASIC5, SOX9, SIPA1L1, DOK2, DAGLB, TRIM65, TMEM94, DCT, CENPF, TACR2, CADM2, ZNF750, CREB3L1, BTN3A3, OR5T2, OVCH2, NRBP2, ZSCAN23, KRT23, ANKZF1, NSMCE4A, CEP192, PLA2G7, FAT4, RYR3, SCN3A, METTL26, ZNF280D, PDE1C, ACP4, KDM6A, DOCK4, PHYHIPL, ITPKB, OR5D14, CRISP2, SENP5, STAG3, IQSEC3, GALNS, PTPN13, SLC12A9, FAM43B, KLHL34, PGBD5, ZNF148, FGF5, UBE2E3, SCUBE1, ZDBF2, ABTB1, ABCA5, CD1A, NOTCH1, PPM1J, EBLN1, ST6GAL1, CARMIL2, SLC13A1, CBX2, ST3GAL4, KIR3DL3, TAS2R1, ADAM29, CDH23, KRTAP19-3, TTI1, SH2B1, TRPM4, AGAP2, SYNPO, NR1H3, MFSD1, RBM3, NBEAL2, ADPRHL1, WBP1L, PSD3, NEXMIF, PPP3R1, CEP170, TEX2, CCDC198, ZNF121, CDC50A, SYNE1, SEZ6L, OTOG, VMP1, TGM3, COL6A5, QSOX1, HERC1, ARMCX2, HS3ST5, UNC79, MLLT3, ADAMTS12, IGSF10, IP6K2, USP46, INTS6, BRD10, GLB1, ABHD3, AXIN1, HACD3, INSRR, RPL4, PTPRB, TACR3, OR14A16, CDT1, ADAMTS19, NAV2, GAB2, SRBD1, TPM2, IL17RC, FAM227A, ASPSCR1, MALRD1, KCNU1, ZBED4, FBN1, POU5F1B, TRIM23, GDNF, FBLN5, PER1, TMEM132C, UGDH, FBXL18, CTNND2, VAMP4, UGT2B7, RASA3, CLTCL1, COL2A1, PI4KA, OSBPL10, EPHA5, FA2H, KIF2B, CRTC2, RPTOR, ANO2, ABCA12, KPNA6, RPH3A, ZIM3, TRIM66, SFTPB, PARP10, CATSPERE, SNX13, WBP1, C2orf81, TAFA4, ANKK1, TJP2, DYNC2I1, PEPD, PLA2G4F, RAF1, NOTCH2, PDZD4, SPTBN1, FMNL1, STPG2, CDH4, HKDC1, DAP, CDC27, PKM, MYOF, C22orf31, TRRAP, FGFR1OP2, ARAP3, HPS5, MUC16, CDKN2A, NES, C1orf116, SGPL1, ADSS2, NAT1, RC3H2, CDC42BPG, ADGRG1, SPATA31E1, ANXA3, TMEM116, KIAA2012, GNL2, GABRA5, UGT1A7, SCN7A, COL19A1, ISM2, NHERF2, RAPGEF2, EHD1, FLNA, PSPH, ALMS1, PLCH1, BEND3, ZNF749, TFIP11, TRIM32, EPS8L1, INSM1, MAP3K1, SACM1L, SDE2, WWC2, NCAPD3, RTN4RL1, EGFR, SLC16A4, FAM120C, CDKAL1, SPAST, B4GALNT1, UEVLD, TGM5, VSIR, CFLAR, ASXL3, PLCL1, PCDHGB6, MED21, MED24, GRM1, TOGARAM2, SETD1B, OR2B3, CCDC71L, KRTAP10-9, NFKBIZ, JAM2, PDE4D, PSKH1, CEP104, SEL1L2, UNC5D, MAP3K6, NHERF1, FANCM, ZNF124, PAX4, USH2A, SLC5A5, BTBD6, PEG3, SLC26A11, ATXN3, AP1B1, TENM3, ERN2, HGFAC, PLCL2, TRA2A, SLIT3, SCYL1, NEFL, ABCF1, ZNF608, KRT8, NWD1, SIGLEC1, SNAI3, ENPP6, LRRIQ1, POR, TERF2, MLH3, ABCA1, TRIM37, DACH1, FAHD1, TACC2, BRINP3, RBM18, UBL7, ALDH1A2, MEGF10, GAS2L3, PITX2, TMTC4, A1CF, RIN2, LRRC24, MDC1, ABCC12, REM2, KCNT1, MKI67, GOLGA4, SALL2, NCOR1, ZIC4, COL9A1, RAB31, LEPR, AKAP1, CHL1, RGS4, POLR1G, TEX264, WNK1, ACTG2, CAPN9, CCDC159, NDEL1, DRC1, ZNF775, SDK2, MAP1A, KLHL27, ACOT12, ABTB3, KLHL30, SLC39A12, ZPLD1, TOGARAM1, FREM3, LYPD6B, OR2F1, F12, ZNF532, MAMDC2, ATP5MF-PTCD1, KIF4B, OBSL1, BMP2K, OGFR, KCTD1, KLHDC10, LEFTY2, SLC9A3, EPHA2, AKT3, ENPP3, XRRA1, RRP8, ISLR, DNAH17, FGF2, RHOBTB2, RTN4RL2, SPOCK2, PI4K2A, OR13C3, UNC5C, SALL4, PAX1, BCOR, GIGYF1, HK1, FBXO31, PRRC2A, HECW2, PCDHA1, WAC, PCLO, NCK2, ZEB2, FUT9, SLC34A2, RHPN1, PTPN23, OR52E2, SETX, SLC6A19, FAT1, ZNF644, MYOM2, PRKCA, DEK, ZNF90, TFPI, GMPR, FLNC, ZNF700, SPEF1, EML1, NAV3, KDM4C, OR5B17, LMO7, EIF3B, TNR, JAK1, GTPBP1, LRRIQ4, CDH9, P2RY2, MGMT, P3H1, ARID4A, MYO16, DSCAM, FANCD2OS, LUM, ABCA2, SINHCAF, PXDNL, HMGXB3, FBLN2, NAGA, IVL, ZNF875, ZNF470, ATG4B, GMNC, GLUL, HHLA1, BSN, CPAMD8, RUNDC3B, FAM163A, TASP1, POLR2A, ZNF280A, PIK3CG, ZNF526, NPHP3, RNASE13, ZNF16, AMOTL1, PIP5K1B, TMEM87B, APH1A, KLK13, FPGT-TNNI3K, SACS, POM121L12, NUP58, PON2, APOB, POLR1H, USP26, SMARCC2, DUSP19, COL18A1, CNTNAP4, C19orf44, TRIM34, ALLC, BCL2L1, KCNG3, CCNB3, IQSEC1, CERT1, REG1B, IGF2R, ZNF418, RAX, CBLN4, RYR2, TMEM132D, POU3F3, CBY2, MIB2, LRP3, ADAT3, RALGAPA2, ELF2, ABCF3, SP5, ARMC2, CRP, KRTAP10-4, NIPBL, LRP1B, TADA2A, PAQR7, TARS1, PEAR1, POLM, AMFR, MYO10, ANKRD13B, KIRREL1, MCM3AP, USP20, CNGA2, RNF225, RINT1, RARG, GLI1, TMEM200A, CD27, CCNP, PPP4R4, KLHL33, TSC1, SMAD3, ECPAS, SPATA6, MAP2K1, STING1, PLXNA2, CANT1, CRISPLD2, SMARCA2, SETD2, UBAP1L, ZNF839, CCHCR1, SCTR, AIDA, KDM5D, KCNA4, ITGAX, EPB41L3, SSX2IP, CPNE4, FRMPD3, TG, SUSD4, ZNF200, SRRM3, ADD1, ZNF594, MYRF, FILIP1L, COLEC12, BCAR3, RTN2, DNAL1, MYOM1, FBXL13, LRP5, RPL23, GUCY2D, SLC41A2, ADAM7, FBXO17, EIF4G2, CTDP1, UNC80, VPS13B, PRAM1, YBX2, ALG13, TAS2R5, CELSR3, CACNA1D, BAZ1B, HIVEP2, CEP170B, METTL6, PRX, KBTBD11, ATP13A2, NINJ1, ZNF429, TRAPPC9, AANAT, SH3TC1, RPS6KA1, ZNF480, NPHP4, TET2, ARHGAP6, PAPPA, OR2G2, HABP4, AMH, TPTE, KXD1, NCAPG2, TGFBRAP1, HLA-E, CEP112, TP53, IPO4, TUT1, SLC10A6, BLNK, NLRP4, CTNNAL1, COL3A1, AP5Z1, MIS18BP1, ITGB3, LY86, DENND2D, TMBIM4, RELA, AMDHD2, ZNF676, COL16A1, CYREN, FBXO36, SLIT1, CREBBP, PDCD11, SMCHD1, DKC1, ADRA1A, PRG4, AOX1, BTN3A2, SLC12A2, SPINK2, USP31, HLA-G, ASCL1, ADGRL3, CNTN6, OBSCN, SIGLEC12, PPM1M, NUP62, TARBP1, TXNDC5, OTX1, FOCAD, MYOCD, WRAP53, DPYSL3, RAD9A, SPATA19, APOBR, PPP3R2, VAT1L, TCERG1L, PDE4DIP, DOT1L, TLR3, NOL4L, CDC7, ATG9A, HDAC9, BTRC, CEP295, ZNF3, EPPK1, ZNF426, CSMD3, POLR1B, KLHDC9, SPTBN4, IRF7, LRRN3, CELSR1, CDK18, XPO5, PAPPA2, FOXO1, B4GALNT2, XKR7, DDX52, PTPDC1, CDH18, AKAP12, SLC22A7, COL1A1, LRRIQ3, INTU, CRIP2, NONO, PAWR, LBHD1, GALNT8, ACTBL2, CPT1A, PLA2G4D, ABRA, PLXNA4, MC5R, MCOLN2, ZFR2, FMN2, EP400, SPRY4, LRP8, TDRD9, SLC39A10, FAM117B, NOS3, PRL, FAM193A, SLC39A1, TMPRSS12, ERBB2, DCAF12L1, SLC36A3, ZNF548, KIFC1, CDHR2, STAT5B, FBXW7, OR2L2, COL15A1, GDAP1L1, PTPRF, EFHC2, AHDC1, COMMD3, MRTFA, CCDC185, ZBTB47, ADCY7, PRDM7, ZNF98, KANK1, ZSCAN18, LAMA2, KLK14, ZNF846, PROM2, ZNF534, MPP1, GRID2IP, HERC2, UGT8, SEMA3C, CSMD2, PDIA2, SPRED1, ATAD2, ARHGEF28, PICK1, NALCN, SHISA8, H3C10, ZAR1L, RNF111, STAB1, PCDHGA3, TPR, SHFL, F13B, DDX3X, COL23A1, GAB4, DNMBP, CMTR2, SMTNL2, MED13, SORCS1, TAF6L, CUX1, KIAA0513, TRIM47, ZNF865, PIK3CB, TIGD6, XIRP2, RXFP3, ESRP2, BRINP2, NLRP1, LMNTD1, MUC22, ACSM5, ID1, TBC1D1, AKAP13, PLCB2, IFIT5, F5, GSDME, SAFB2, PNLDC1, RSPH6A, ZNF780B, ATP9B, PCDHA4, MEGF8, ADGRG4, CHD3, SLC38A11, PCNX1, N4BP2L2, MTA1, SETDB1, ZNF683, GRID1, NKX2-5, TMEM26, CDH10, EIF4A1, KIAA1217, RIMS2, CDH11, ADGRG7, CFH, RAD51C, CYP1B1, DAO, AKR1C4, OCA2, CLCN1, VIT, ANKRD27, HOXD11, KCNJ12, MPDZ, MUC17, SLC25A29, VCAM1, ADAMTSL3, GOLGA3, SLC26A3, SERPING1, KIAA0319L, SKIC2, HRH1, LCMT2, TMEM14B, SLC25A38, EHD2, EMC7, EVL, FAM186A, GIT1, USP15, ZBTB49, ZBTB21, PIWIL2, CYP4B1, ZFHX3, YES1, PGAP1, NAGK, MMUT, SEL1L3, OR51B6, PLD3, VTN, GON4L, RUFY4, CLIP3, BIRC6, SLC2A14, CLSTN3, ZSCAN29, PAFAH1B2, DENND5B, SCN2B, SLC35F6, ZNF813, RUNX1T1, DNPEP, CACNA1H, SOX1, SLC44A4, ZNF880, PABPC1, FAT3, OR4D11, NLRP8, ZEB1, DNAH14, UGT3A1, KANK4, CUL9, OR14C36, PLEKHA6, AASS, SCNN1G, SUN1, CNOT1, EMILIN2, MANEA, TULP2, IL1A, KDM4B, LNX1, MPPE1, CEACAM8, PPP2R5A, ATP6AP1, ZFAT, SELL, STX6, SEC63, PIEZO1, MPP3, CECR2, PPM1H, IGDCC3, REV3L, SLFN13, SLC35E1, CHRNB3, CHD4, SCN8A, BSND, ZNF559, ELF3, ARVCF, KCNMA1, POLDIP3, SLC26A7, RUFY1, FAM241A, LRP2, CEACAM19, RAD52, UBE4B, TNRC6C, ARAP2, GIMAP6, GID4, DNAJC13, NBR1, ATP11A, OTOGL, KLHL35, OR4C15, SEMA5B, ACAN, SLC17A1, DTX1, DOK7, SLC28A3, NUP93, KIF1C, SLC7A10, IDNK, ZNF546, TFCP2L1, TNRC18, PLCB1, NTF3, KIAA1549, TENM1, COMMD2, MRI1, PPP1R9A, CSKMT, CYP4F22, PTPRS, ZNF524, TICRR, OR2T1, PRAMEF12, ATP8A2, OR5T3, LTBP3, ESR2, EEF1A2, PKHD1, LRRC7, RP1L1, ABCC10, ADNP, TP53BP1, CFB, ESF1, EPHA8, CHMP4A, A2ML1, HDC, SREBF2, NLRP13, KEAP1, OR12D2, GLE1, CMPK1, GRIN2B, DYM, PRRG3, TEX35, LPCAT1, TRABD2A, KLHL40, CASKIN2, ZMYM4, OR51I2, MFF, ERI1, EHMT2, DEDD, SLC2A11, COL12A1, POU2F3, PTCHD4, DLEC1, DST, TBX6, ATP5F1B, LMTK2, SFTPC, DICER1, SMTN, PAFAH1B1, CLEC6A, CTPS1, SDC3, FMO1, FAM178B, SBSN, TMA7, KIF3B, GPR39, CPNE1, DERL3, ATAD1, MPRIP, MEI1, SSTR2, TOX3, PRDM8, FN1

Column: ADVS-7-1903410-s003.xlsx-P1-Gene_refGene
Caption: Supporting TableS2  Click here for additional data file
Genes (934): NUP93, PRDM6, DLGAP2, CIMAP1B, DRG2, OR4N5, PHOX2B, SPTBN5, ATG4B, ACP6, FAM241A, PRRC2A, LIMCH1, CCT6B, CREBBP, ALLC, PPL, ZAN, AMPD2, ZNRF3, TXNRD1, TMEM229B, FOXK1, MCL1, STING1, IRF2BP1, SMYD3, MYH14, DEK, MSX2, GNAS, FMO5, RACGAP1, TBC1D12, SLC4A11, ACTG2, TMEM132C, TMTC3, PRKCB, SNAP91, CTBP2, TUFM, ATXN7L2, ARID3A, C16orf54, FBXO9, MAP2, KCNG3, AKIP1, BTBD19, PCNT, SRCIN1, LNX1, ATP2A1, RRBP1, GYPC, ADD1, MYO18B, NACC1, KCNC1, DAND5, XXYLT1, CCN5, DENND6A, DPEP1, FAM110C, ZNF362, EMX1, RUSC2, NUTM1, DACH1, ZNF574, RGS3, EPHB4, FN3K, PNPLA5, MS4A2, SLC6A19, ERBB2, MCAM, DCST1, TIE1, AKAP9, TRIM47, ANKIB1, MEI1, ARVCF, ARPC1A, RPN2, LAPTM5, ABHD16B, BIRC6, TRPM2, CCND3, MUC17, POLDIP3, PCDHA1, MYO18A, GRIN2D, TCTN2, SLC45A2, PTPN23, XAB2, FOXA2, DBF4, PTCHD4, AGO2, ASPHD2, ABCA2, TOM1, FARS2, KRT15, CRACR2B, EPPK1, PON2, TADA2B, IMP3, VIPR2, ZNF865, OR14C36, HOXD11, PHETA1, ZBTB18, ECEL1, DCLK1, DIP2C, SHISA6, AUTS2, ANKS3, CHST2, FBXO16, CCDC106, AGRN, PDCD11, MYO9B, MAF, SPTBN1, VPS13A, FBXL14, CGREF1, NRXN1, SKIC2, KLC3, ACMSD, PTH1R, CNDP1, SPTY2D1, SPTBN2, ULK1, ALOX15B, ZNF74, EIF4E2, XBP1, C7orf25, STRN4, C14orf93, TECPR1, ZYX, GP5, BAD, TMED3, GID4, ADAMTS1, POLN, CDCP2, WDR81, STX4, TMEM131, ZBTB46, PIAS2, AMACR, SERPINB6, PTBP2, AKT1, FLCN, DGUOK, PTGES3, TRIM56, TRPM4, HHLA1, TOX3, RASGRP2, GAD2, CBFA2T3, CCDC185, ACSBG2, ADGRB1, VWF, RP1L1, ZNF469, KIF1C, FAHD1, ZFR, NCOR1, BPGM, COL16A1, TNRC18, SDE2, CD55, KLHL14, FGFRL1, WRAP53, FSCN2, RHBDF1, TRIM32, LFNG, BSN, STAB1, HELZ, GAA, EPHA8, SPTBN4, PTPRF, DGKD, ANKMY1, LIMD1, BRPF1, LILRB4, METTL26, ZNF219, CEP170B, ZNF142, ANKRD24, SIGLEC12, VRK2, TMEM176A, TST, BCL9L, PMEL, MUC16, MAGEL2, STK11, SFTPB, ASB6, GABRB3, PROB1, ASPSCR1, LBX2, LBHD1, SNAP47, PRRG3, SCTR, VXN, VPS37C, CTBP1, FGFBP3, SCN10A, DCHS2, VPS13B, NELFA, VASN, COL18A1, SFN, DENND3, GAS2L2, KREMEN2, GABRG3, CUL7, ZNF292, RXRA, PCDH17, UNC119, MTX1, KPLCE, ISM2, TRAF3IP3, PLXNB1, FAM171A2, DEPDC1B, MPRIP, OR5D18, ATP8B1, TMBIM4, CFAP46, IRAG1, DENND5B, EDN3, SART3, MEN1, CSNK1D, LRRC24, FZR1, ADRA2B, IL17RC, ABCB8, SP9, ZNF837, VAC14, ANGPTL2, UNC45B, GPT2, ZP1, ACOT11, DNAH9, ACACA, SLC68A1, SLC35F6, MVP, USP35, LCMT2, PTPRD, CANX, KBTBD11, CILP2, TSNARE1, PRDM13, PCOLCE, PAX6, ZFP91, DAG1, AP5M1, NOC2L, MYO7B, DDX60, PRKCA, GALNT9, NUDT18, TOGARAM2, ITIH5, GPR135, SLC5A3, KCNMA1, PRSS35, DUOX2, ZFTRAF1, DYNLT2B, ABCB10, SON, ESPL1, ACHE, HDAC4, TMEM130, PPP1R3G, PLD5, PI4KA, SCARF2, NPR3, TG, SLX4, HPS1, TMEM120B, USP49, TICRR, C19orf47, FMN2, UBL7, NKX2-5, NR2E3, XRRA1, RPL23, AGBL5, XIRP1, CROCC2, SMARCAD1, NEDD4L, KLHDC7B, ACTRT2, PNPLA2, LRIG1, TP53I13, CARMIL2, ANKRD65, HOXA5, TMEM270, SACK1G, SYT2, RTN1, ARHGEF10L, NOD2, RIPOR2, EXOSC6, GRID2IP, NUMA1, ADCY6, TMEM132D, PTGER4, ABCA13, CBX1, IGFN1, TRIM72, GAL3ST1, COX15, IFT140, MYRIP, GLIS1, MC3R, SPNS1, MZF1, SEZ6L, MC5R, GLIS2, PLXNA2, SRCAP, NSL1, FAT3, FRMPD3, SCAF1, CYP4B1, POR, EDRF1, RFX6, NADK, USP2, ASH1L, SLC24A3, SLC66A1, MIDEAS, BEST1, ZNF264, OSBP2, GSDME, TREM1, PIK3CG, ZNF267, MAST3, UBASH3A, FAM162B, SH3BP2, PPM1M, PTPN21, CMPK2, GPS1, CPAMD8, E2F3, ZAP70, EVX1, KIAA1549L, TRAPPC12, TFIP11, PTCH1, DFFA, RREB1, MTCL2, DLL4, CDK13, EEF1E1, ANKK1, CNTN2, FASN, NEDD9, RAD52, TFR2, TNFRSF4, TGFB2, TRPM5, LRFN3, RALGDS, RASA3, PLEKHM2, BTBD16, PHACTR1, KLF7, IL40, RINL, CDX2, TMEM201, UNC13B, ADGRG1, UPF1, KEAP1, RUNX1, ATP13A2, RIMS2, DOCK1, STRA6, FAAP100, SREBF2, ARFGEF1, ZMYND8, CASKIN1, SIX4, ADAMTS12, PRKAG2, ZBTB9, ELFN1, UBTD1, PDXDC1, ZNF646, KIF21B, PPM1J, PPFIA1, PHYH, EXOSC4, DOT1L, AP1B1, EP400, UNC45A, LAMC1, AP1S3, KDM4B, MATCAP2, CSF1, AHDC1, TWIST2, CELSR1, SEMA4C, EHBP1L1, CASS4, URGCP, PUDP, KLHL35, AK2, MED26, ALG13, C1QTNF8, APOC3, PDE1B, TIGD2, NTRK2, ADCY9, ZNF629, DNPEP, RUBCNL, PAX5, FREM2, EEF1D, RAPGEF2, ZNF703, KCNN4, FOXL2, ADAMTS4, ZNF618, OTOF, CUX1, OBSCN, USP20, CADM1, POMT2, TTN, LRCH4, SYN1, LDLRAD2, TOR4A, DVL1, ZBTB47, DUSP1, KMT2B, ZNF467, RMND5B, CFAP410, KLC2, CACNA1I, GEMIN8, BCAM, YAF2, SH3PXD2B, KIAA1328, AGPAT3, TMEM89, EFCAB8, GDNF, B3GALT6, SOX1, CGAS, SLC25A45, CAPN12, SHPRH, USP43, RALY, SLC66A2, NCAM1, MRPS26, WNK2, SBF1, STARD3, GARIN1B, RHOU, CLCN4, DNAH3, SH2B1, SERPINE3, DLX1, SLC36A3, CARD6, PKNOX2, NCOR2, MDC1, RNF103, ARFGEF3, PPP2R1A, KCTD1, PTGIR, LDB3, WDR33, SNX13, ING5, MAIP1, CUTA, TCEA2, CUL9, WEE1, TMEM59, HLX, CYP4X1, CSNK1A1, ZNF696, MRPL16, IFFO1, JCAD, SYTL1, PHF12, IQSEC1, VSIR, ABCB5, SCRN2, FNDC1, ANKRD27, PLK5, STUM, PABPC1, TIMM50, RPS6KA1, OSBPL10, MSH6, F12, SYCE1, TMEFF1, RCAN1, PLPPR4, BRI3BP, ZNF341, ALPI, MYRF, TYRO3, FAM117B, SIX1, TAF5L, CACNA1E, ANKRD55, TMEM151A, SKOR2, IMPDH1, CACNA1G, CCT7, TBC1D1, TGFBR3L, ATP10B, HSPA12B, ENHO, GLI4, NFATC1, FBXO24, PPEF1, LAMA5, DISC1, FIZ1, SPEG, NHERF2, GJA8, SETBP1, CCR10, CBX4, CNNM1, AMDHD2, TMEM8B, HOXD8, C1orf116, EPHA5, TP53, DYTN, GPR153, SLC2A11, EEF2K, TEKT5, FCRL3, ID1, OBSL1, GATD3, ELP4, REXO1, PEAR1, DMPK, TSEN34, NPR1, KCNA4, HMX1, GIGYF1, UNC80, ARPC1B, SMIM24, SNX21, GNPTG, DYRK3, CUBN, PAX4, PUSL1, HSPH1, EFCAB6, TLR5, SCUBE1, NUMBL, CACNG5, DGCR2, BCAR3, ZNF316, EGFR, CSMD2, GDAP1L1, INSM2, DENND4B, TRIOBP, ZNF787, ASB10, NGF, NAGK, NAGLU, MATR3, ANGPTL4, ADAT3, MTCL3, COL4A1, TRIM66, DST, RGS6, ISLR, GATA2, MAGI1, DDX5, TRPV4, TBX6, CCDC43, MED13L, PPP5C, ABCC1, FBRSL1, BCAS4, FBXO28, C1orf174, PTPRN2, RNF213, PPP3R2, TUBGCP6, LTBP2, LRRC47, DPP7, ZBTB16, CORO7, USP31, HMGXB3, TRIM5, PCDH12, ZNF16, SLC22A7, ENO4, ULK2, PAK5, VGLL4, ARHGEF17, RAB40C, CLCN7, MMP28, POLR3GL, SLC25A47, JAM2, LHFPL7, HEMK2, NCAPH2, DIS3L, RAD51C, MSX1, RGS11, GRM6, FRMD3, MYBPHL, NCSTN, SACK1H, ZNF584, PPP1R3F, BAZ1B, ABRA, DOK7, POLM, LAMA4, TNN, TF, PDIA2, BRINP2, IL10RB, TAF6, VWA8, TAF6L, GAL3ST4, ROGDI, TAFA3, MVB12A, HLA-E, NLRP2, ZNF415, NUP210, PCDHGB2, NFKBIB, BRINP3, PLB1, SCARA3, CHADL, EIF4G1, TBC1D9B, LRP1B, PCSK4, UBN2, NCKIPSD, OSBPL7, LRFN1, VPS51, RPTOR, TLCD3A, SPTB, KLHL25, TMEM200A, CRACDL, PSMD8, COL6A1, DDX3X, GALNS, IKBKE, CDC42BPB, SIK3, SPEF2, DAB2IP, ITGAL, NAF1, COL4A2, LRRC4, SLC38A10, ATG9A, REM2, PRF1, ZFHX2, PVR, QSOX1, KCNIP1, SSBP4, HCN2, DHX37, WNT7B, USH2A, SYT15, FN3KRP, CYFIP2, CENPM, EML3, CHD2, ESRP2, CLBA1, PRSS41, KIRREL1, SLX9, COL9A1, ZNF48, HAND2, ZC3H4, FLG, TRIO, PGA5, DSG3, STK24, DDX17, TCHH, NKX2-4, IGSF10, INSRR, SLC26A11, TSGA13, GPRC5B, SLC12A1, TMED5, CNIH3, AMZ1, DPP10, SLC44A1, ATP5F1B, VWA5B2, SCIN, LRRC14B, HSPG2, CHST14, C19orf44, ARMCX2, PRRT4, RDH14, DHRS11, MRPS23, MYH13, COL23A1, FAM91A1, BCL11A, SLC11A1, CELSR2, NHLRC1, OR5V1, RDH13, KAT14, PDCD7, ITM2B, LRRC8E, PPFIA4, MLLT1, ATN1, KIF1A, UBA7, CDH23, PAPPA, MICAL3, FAM193B, BBS1, TGM5, ADAP2, LMTK2, ZMIZ2, DRC1, VAMP8, IGSF8, SUSD1, EPCIP, EPS8L1, MARVELD1, GCDH, PRX, TDRD6, MED1, ZNF408, TRRAP, RPGRIP1L, ADGRG4, MAMDC4, HS6ST3, TOB1, GFRA1, NTAN1, KDM2A, PNN, ZC3H10, SRM, CD63

Column: ADVS-7-1903410-s003.xlsx-P2-Gene_refGene
Caption: Supporting TableS2  Click here for additional data file
Genes (187): TPH2, RPP38, CEBPD, ADGRG1, ZBTB46, RBMXL3, KCTD17, DAO, SEMA4F, FANCE, SEC24A, GLUL, NKX2-1, UBC, SLC12A6, RNASE4, SH3TC2, EIF2B2, CDKL1, UCN2, EPG5, CAMSAP2, THBS4, FMNL1, GTPBP2, LHCGR, KCNK1, CCDC138, VSIG8, IRGC, RNF103, TRPS1, PCYOX1L, IGFN1, CAPRIN1, ACAD10, PKD1L1, TFAP2E, HKDC1, OR1N2, SVIL, TMEM54, ELF3, PCDHA3, OLFML2A, CLDN23, DNAH3, CPAMD8, AGT, ACTL7A, STIM2, CACNA1G, THOC7, DENND2D, GANC, SON, TENM1, PTPN12, NID1, ANKRD17, MAFF, WNK1, MPPE1, BACE1, DTNA, RCE1, H1-8, KCTD5, ZFP36, NBEAL2, PTGER1, DMBT1, ZXDC, REXO1, ALDH1A1, UNCX, MMP9, MAP3K11, TMEM116, ROR2, TTBK1, RERE, TMEM82, SLC25A26, HES5, P3H2, NACAD, JADE1, CCDC159, KIRREL1, BCL2L2, TACR2, DSPP, AMPD2, ITGA9, CRMP1, TRIM72, BRD3, ZFHX2, ARHGAP26, ADAM33, WDR90, SAC3D1, KRTAP4-6, PRRT4, ERN1, MAGEC1, ZYX, TP63, RNF222, NCAPH2, TLN1, MAF1, RIPOR1, TMEM79, DCHS1, SEMG1, BRAF, SLC16A11, MLXIPL, DENND1C, PDE9A, TOB1, TCERG1L, SPRY4, ZSWIM8, KCNQ2, ZNF57, TPRN, TMEM87B, PTPRB, OVCH2, MUC21, FBXO33, EPHA2, KRT23, SHANK3, CDCA2, KRTAP4-2, ELFN1, ARID1A, BMERB1, ANXA2, APOBR, PCNT, DNMBP, OSGIN2, SETD2, B4GALNT3, ZNF208, TMEM51, TAF9, TAF8, CLDN4, ART5, NLGN2, NEUROG1, SUN1, TXNDC2, GPR149, WWTR1, RXRA, ARHGAP33, SPN, FLG2, KCNC1, VPS52, SMARCA4, PDLIM3, ECM2, PPM1A, PRG4, HES2, SBSN, KLHL33, ANGPT4, SPATA24, SCN4A, ZNF316, ZNF71, PCSK5, TLR3, VWA5B2, KRTAP5-1, COL11A2, ADCY8, MCCC2
